Gene lists read by software from the paper's tables and supplementary files (Rummagene). Names were converted to human gene symbols, whatever the organism studied; row order is not kept.

Genes (25): BCL2L1, DOLK, EGFR, ERBB2, ESR1, HSP90AA1, HSP90AB1, HTR2C, IGF1R, JUN, KDR, KNG1, MAOB, MAPK1, MAPK3, MMP9, PIK3CA, PRKCA, PRKCB, PRKCD, PTGS2, PTK2, RAF1, SLC6A3, SRC
Column: marinedrugs-21-00580.nxml--Compound
Caption: with a higher degree of connectivity were selected as hub genes and shown in **Table 1**  Top 10 hub genes for marine polyphenols against Alzheimer’s diseaseEKSRCEGFRMAPK3ESR1MAPK1PIK3CAHSP90AB1MMP9RAF1DKPTGS2HSP90AA1JUNPRKCBPRKCDPRKCASLC6A3MAOBHTR2CBKERBB2BCL2L1PTK2KDRIGF1R

Paper: PMC10672357
